Source: Rummagene, which extracts columns of genes from supplementary tables. Genes are given as human symbols even where the study used another organism, and not in the table's order.

Genes (22): PIK3CA SOX9 SMAD4 TP53 KRAS ARID1A APC TCF7L2 FBXW7 CTNNB1 AMER1 GNAS BRAF ERBB2 TGFBR2 IGF2 PTEN MYC RET NRAS SEPTIN9 DCC
Column: v1.xml-Table_1-Gene_or_biomarker

Paper: PMC4874655
